Gene lists read by software from the paper's tables and supplementary files (Rummagene). Names were converted to human gene symbols, whatever the organism studied; row order is not kept.

Genes (118): AAK1, ABCB5, ABCC12, ABCE1, AIF1L, ANKRD17, ANKRD54, ANKS1B, ARID2, ARID4A, ATP6V0D2, ATXN2L, BAHCC1, BMP8A, C19orf47, C7, CBFA2T2, CCDC50, CCL28, CDC14A, CDK8, CDKAL1, CFLAR, CHEK1, COL1A1, CORO2B, CRIPT, CSMD3, CYP4V2, DLG2, DNAJC24, DPY19L4, DRC8, DROSHA, EEF2K, EGLN1, EIF5A2, ELMO1, ENTPD1, EPB41L4A, ERCC6L2, ESCO2, EVI5, FAM117B, FANCF, FBXO44, GGA2, GNAT1, GNB4, GNG4, GNPNAT1, GPATCH2, GPI, GSK3B, HDAC2, HELB, HYCC1, IL1RAP, JAM2, JAZF1, KCTD10, KIF13B, LAMB4, MAML1, MAPK10, MDM2, MLLT1, MRPL19, MSI2, MTFMT, MYO1D, N4BP1, NEURL1B, NR3C1, NR3C2, NUDT5, OSBPL1A, PCBP2, PGBD1, PLEKHA1, PLEKHA5, POLR1G, POU2F1, PPT2, PTGR3, PTPRB, RAB37, RASD1, RASSF8, RELL1, RSL1D1, RUMY2, SFMBT1, SHISA2, SHISA7, SLC30A4, SMC5, SPI1, STX11, SV2C, TBC1D30, TBXA2R, TFDP2, TIMP2, TMED10, TMEM184C, TNKS, TOR1AIP2, TSEN2, TSSC4, TVP23C, USP3, USP54, UTP20, YWHAQ, ZNF234, ZNF451, ZNF639
Column: Table4.xlsx-Sheet1-Unnamed_1
Caption: Click here for additional data file

Genes (59): AAK1, AKAP13, ARID2, ASH1L, ATP2C1, BDNF, C5orf24, CCNL1, CDK14, CHEK1, CHRNA7, CLASP2, COBLL1, COL5A2, CRTC3, DAAM1, DIP2C, ENTPD1, FHL3, FILIP1L, GNG12, GPR158, HECTD2, HSD17B4, IPO11, KIF1B, LETM2, MCTP1, MECOM, MED13L, MEIS1, MRPS21, MTF2, MYBL1, NBEAL1, NCOA1, NIBAN1, PDS5A, PIK3CA, PLD1, PPP1R16B, PPP3R1, PREX2, RDX, ROCK2, RUSC1, SDK1, SIPA1L1, SLC6A15, SND1, TAOK1, TMEM117, TMPO, UFSP2, WAC, ZFAND3, ZNF385B, ZNF570, ZZZ3
Column: Table4.xlsx-Sheet1-Unnamed_4
Caption: Click here for additional data file

Genes (69): ABHD2, ADARB2, AJAP1, ARHGEF12, ARID2, ATE1, C5orf24, CCSER1, CDC27, CLSTN2, COL12A1, CPVL, CR1, CREB3L2, CYP24A1, DAAM1, DGKH, DNAJC3, EIF2S1, EMC4, ENTPD1, ETV1, EXOC4, GIGYF2, GNG4, GORAB, GPC6, HAUS6, IL1RAP, INO80D, IRF4, LGR4, LPP, LRRTM3, MCPH1, MEIS1, NFAT5, NFATC2, NUBPL, NUDCD1, PALLD, PARD3, PARP8, PDGFC, PHLPP1, PLCL1, PLK4, PLXNC1, PPP1R16B, PPP1R1C, PPP2R3C, PSIP1, PTPN3, SMAD5, SSR1, STT3B, STX11, TAF4, TANC1, TBC1D5, TCF12, TFAP2E, THSD7A, TMEM135, TMEM260, TOR1AIP2, TUBGCP4, ZFP90, ZZEF1
Column: Table4.xlsx-Sheet1-Unnamed_7
Caption: Click here for additional data file

Genes (210): AAK1, ABCA1, ABCB10, ABI2, ACAP2, ACBD5, ACVR2A, AFTPH, ALG9, ANK3, ANKRD44, ARIH1, ATAD2B, ATE1, ATG5, ATP11B, ATP2C1, ATP6V1D, C2orf42, C5orf24, CACNA1C, CACNA2D1, CAMTA1, CBFA2T3, CCDC50, CCND2, CCNL1, CDC27, CDH2, CDH20, CGGBP1, CLIC4, CLIP1, CNOT4, COG5, COG6, COL12A1, COPA, CPNE4, CPSF6, CREB1, CRISPLD1, CSNK1G1, CSPP1, CSTF3, CTDSPL2, DCAF8, DCLK1, DCUN1D4, DDAH1, DDHD2, DENND1B, DENND4C, DIAPH1, DLG2, DNM3, DOCK9, DPH6, DPY19L4, DSE, DSTN, DYRK1A, EEF2K, EIF5A2, ENTPD1, EPB41L4A, FBXW11, FOXP1, FXN, GCLC, GIGYF2, GINS3, GLCCI1, GLIS3, GNPNAT1, GOLPH3, GPATCH2L, GPBP1L1, GPC6, GPM6A, GPR158, GRIP1, HDAC4, HNRNPR, IGF2BP2, IL1RAP, IL6ST, INO80D, JMY, KCNJ2, KCTD4, KIAA0586, KIF1B, KLF10, KLHL8, KMT2C, KMT2E, KRTAP26-1, LGR4, LONRF1, MAMDC2, MASTL, MAT2B, MCC, MECOM, MED12L, MED13L, MEGF10, METTL8, MICU3, MLLT1, MPRIP, MRPL22, MRPS25, MYBL1, MYLK4, NAA25, NAALADL2, NAV3, NEIL3, NEURL1B, NEXN, NGLY1, NIN, NR2C2, NR3C2, NRXN1, NSUN2, NUDCD1, OSBPL6, PAN3, PAX9, PCSK5, PDE4B, PDS5A, PEX5L, PHIP, PIGN, PIK3CA, PLCH1, PLEKHA1, POLB, PPP3R1, PRDM16, PRLR, PRPF39, PSEN1, PTEN, PTPRR, RAB30, RARG, RASSF5, RB1, RBM12B, RBM33, RBMXL1, RICTOR, RIMS4, ROBO1, RPN2, SAMD8, SETDB2, SGK1, SHANK1, SIAH1, SLC2A13, SLC30A4, SLC30A7, SLC44A2, SLC6A6, SMAD5, SP4, SPTBN1, SRBD1, SREK1, SRPK2, STXBP5, SV2C, TAOK1, TAPT1, TBCEL, TEAD1, THSD7A, TMEM170B, TNKS, TOX, TRAPPC10, TRIM2, TRIM67, TRPS1, UBE3A, UBR5, UNC80, USP13, USP25, UST, UVSSA, VAMP4, VPS13C, WAC, WDFY3, YTHDF3, ZBTB26, ZFHX4, ZNF257, ZNF518B, ZNF532, ZNF681, ZNF84, ZYG11B
Column: Table2.XLSX-Sheet1-Unnamed_1
Caption: Click here for additional data file

Genes (166): AAK1, ABCA12, ABI2, ABL2, ACTR6, ACVR2A, AFG2A, AGGF1, ANGPT1, ANK3, ANKRD13C, ANKRD18A, ANKRD44, ARHGAP32, ARID2, ARL13B, ASH1L, ATE1, ATF1, ATG5, ATP13A3, B4GALT4, C5orf24, CACNA1C, CDC14A, CLIP1, COG3, COG6, COL12A1, CPSF6, CR1, CREB1, CREB3L2, CSMD3, CSTF3, CTDSPL2, CUL3, DAAM1, DCLK1, DENND1B, DERL2, DGKH, DNAJC3, DNM1L, DOCK9, DRC8, DYNC2I1, ELAPOR2, ENAH, EPHA5, ERCC6L2, ESCO2, ETV1, EYA4, FAM117B, FAM91A1, FAT1, FBXO11, FBXW11, FBXW7, FNBP1L, FNDC3A, FRS2, GALNT7, GFM1, GNB4, GPR75, HECTD2, HNRNPR, IFT54, IL1RAP, INO80D, JMJD1C, JMY, JPH1, KANSL1, KCTD10, LEF1, LHX2, LRRC7, MAP4, MAT2B, MCTP1, METTL8, MICU3, MON2, MVB12B, MXI1, MYCBP, NAALADL2, NCOA2, NCOR1, NEGR1, NFAT5, NR3C2, OSBPL1A, PAPOLA, PAPPA, PAX9, PHIP, PICALM, PLEKHA1, PLS1, PPP1R2, PPP3CA, PPP3R1, PSIP1, PTPN4, RAB11FIP2, RAD17, RASA1, RBPMS, RELL1, RELN, RNF138, ROCK2, SAMD8, SEC62, SLC26A2, SLC2A12, SLC30A4, SLC6A6, SMAD5, SOS1, SPICE1, SREK1, SS18, SSR1, STXBP5, SV2C, SYT14, TAOK1, TAPT1, TBC1D12, TBC1D4, TCF12, TDRD6, THBS1, TMCC1, TMEM135, TMEM170B, TNFSF4, TNRC18, TOX, TSC22D2, TSEN2, TUBGCP4, UBE2G1, UNC80, USP3, USP42, WAC, WNT5A, WNT6, XRN2, YEATS2, YTHDC1, ZFAND6, ZFC3H1, ZFHX3, ZFHX4, ZHX1, ZNF407, ZRANB1, ZYG11B, ZZZ3
Column: Table2.XLSX-Sheet1-Unnamed_4
Caption: Click here for additional data file

Genes (49): AAK1, ANKS1B, ARID4A, BMPR1A, C1orf21, COL5A2, CUL3, DCAF17, DCLK1, FLRT3, G6PC2, GPR158, HSPD1, LMLN, MAP3K1, MAPDA, MPZL3, MTA3, MUC13, NIBAN1, NKIRAS2, NR2C2, NRG1, PAN3, PAPPA, PDS5A, PLCH1, PLSCR2, PNPLA5, PTPRB, RAB5A, RABGEF1, RICTOR, RNF222, SEC24C, SGMS1, SLC9A1, TBC1D5, TCF12, TCF3, TCF7, TDRD9, TPP2, UST, VANGL1, VANGL2, WDR33, ZNF257, ZNF681
Column: Table2.XLSX-Sheet1-Unnamed_7
Caption: Click here for additional data file

Genes (126): AAK1, ABCA1, ABCB5, ABCE1, ACBD5, AKAP1, ANKRD13C, ANKRD28, ARHGEF12, B4GALNT1, C2CD5, CA13, CAMTA1, CANX, CCNY, CEP120, CGGBP1, CLCN3, CLIP1, CLN6, CNOT4, CREB1, CRISPLD1, CUL3, CYP2U1, DAAM1, DCAF8, DCBLD2, DENND4C, DGKH, DIAPH3, DIP2C, DLG2, DNM1L, DOCK3, ENAH, ENPP4, ESCO2, FAM135A, FBXW11, GPR158, GTF2H1, HECTD1, IL15, IL1RAP, IL6ST, JMY, KCNAB1, KIF13A, KMT2C, KRTAP26-1, LCORL, LMLN, LONRF1, MAML1, MAPK10, MASTL, MAT2B, MBNL1, MCTP1, MED12L, MFF, MTMR10, MYBL1, MYLK4, MYO1D, NCOA1, NFIA, NME7, NPAT, NR3C2, NRG4, OSBPL6, PAN3, PDE4D, PEX5L, PHF3, PPARG, PRKD3, PRKG1, PSD, PTEN, PTPN4, PXK, RAB12, RAB30, RAB5A, RASA1, RASD1, RBFOX2, RUNX2, SAMD8, SBF2, SFMBT1, SLC1A3, SLC6A6, SLMAP, ST18, SULF1, TACC2, TAF4B, TANC1, TANC2, TEX2, TFB1M, THSD7A, TIMP2, TMEM170B, TRIM2, TRPC3, TSHZ1, TYW1B, UBE2W, ULK2, USP13, USP28, USP8, VPS13D, WDFY3, WDR33, YY1, ZFC3H1, ZHX1, ZNF451, ZNF594, ZNF614
Column: Table2.XLSX-Sheet1-Unnamed_10
Caption: Click here for additional data file

Genes (114): ACBD5, ADAM17, ADARB2, ADIPOQ, AKT3, ARHGAP42, ARL13B, ASCC1, ATXN7, BRIX1, BTC, C5orf24, C9orf40, CA8, CACNB4, CAMTA1, CDC42BPA, CDC42BPB, CLASP2, CLIP4, CNTN5, COBLL1, DDHD1, DHODH, DHRS7, DIP2B, DOCK10, EFCAB5, ELAVL4, ELF1, F13A1, FAM53C, FNDC3B, G2E3, GAB1, GNAO1, GPC6, GPR85, GPSM2, GUCY1A2, GULP1, HCN1, HDAC9, HINT3, HLTF, HTR4, JAZF1, KATNAL1, KCNC2, KCNN3, KIF24, KLHL23, KLHL3, LATS1, LIN7A, LMX1A, MAVS, MCTP1, MDFIC, MEIS2, MRO, MSI2, NBEA, NETO1, NRG1, NTRK2, NUFIP2, NUMB, OSBPL8, PAX5, PBX2, PDE4D, PEG10, PIK3CB, PITX2, PLCB1, PPEF2, PPP3CB, PPP5C, PRDM10, PRKAA1, PSPH, PTEN, PXDN, RAB31, RABGAP1L, RAD1, RALGPS1, RASSF8, RC3H1, RHOBTB1, ROBO1, RORB, SACM1L, SACS, SAR1B, SEPSECS, SIK1, SLC15A5, SLC23A2, SLMAP, SOCS4, SOX14, STOX2, SUPT3H, SYNCRIP, THRB, THSD7A, TMED7, TMEM200A, TRIM36, VANGL1, XKR4, ZNF239
Column: Table10.XLSX-Sheet1-Unnamed_4
Caption: Click here for additional data file

Genes (248): ABTB3, ADAM10, ADAM23, ADARB2, AGAP1, AHCTF1, AKT3, ANKRD13A, ARAP2, ARHGAP42, ARL13B, ARPP19, ASAP1, ATG3, ATP8A2, ATXN7, BCAT1, BTC, C1RL, C5orf24, CA8, CACNB2, CACNB4, CAPZA2, CAST, CCDC88C, CCND1, CCPG1, CCSAP, CDK12, CFLAR, CFTR, CLASP2, CLIP4, CNTN5, COBLL1, CPEB3, CPPED1, CREBBP, CTTN, CUL5, CUX1, CXCL8, CYFIP1, CYP39A1, DCBLD2, DDHD1, DDX10, DDX46, DIP2A, DIP2B, DIXDC1, DNAJC27, DNER, EBF1, EBF3, ECT2L, EFCAB5, EIF4E3, ELAVL2, ELAVL4, ELF1, ENPP3, EPRS1, ESRRG, ETV6, EVI5, EYA3, FAR1, FILIP1L, FLT3, FNDC3B, FOXA1, FOXO1, GAB1, GALNT13, GFRA1, GPC6, GPI, GPR137B, GRK5, GTF2IRD1, GUCY1A2, GULP1, HCN1, HDAC9, HEATR1, HECW1, HIPK2, HLCS, HNRNPL, HSF1, IL6ST, INPP5B, IRX2, ISY1, KATNAL1, KCNA6, KCNC2, KCNN3, KDM2A, KIF24, KLF11, LIN7A, LMO3, LMX1A, LRCH1, LRIG1, LRP8, LRPAP1, LRRTM1, LSM11, MACF1, MANEA, MBTD1, MCTP1, MEF2C, MEIS2, METTL16, METTL21A, MIPOL1, MSI2, MTMR9, MTO1, MYT1, MYT1L, NEK1, NETO1, NEU1, NFATC2, NOC3L, NTNG1, NTRK2, NUFIP2, NUMB, OPRM1, OSBPL8, PARG, PARP16, PCDH18, PCDHB4, PDE4D, PHC3, PIAS2, PIK3CB, PINK1, PIP4K2A, PITPNM3, PLCB1, PLXNA4, PM20D2, PPFIA2, PPP3CB, PRDM10, PRDM16, PRICKLE1, PRKAA1, PSMD5, PSPH, PTEN, PTPN14, PTPRQ, PURA, RAB31, RABGAP1L, RAD1, RALGPS1, RASSF3, RASSF8, RBFOX1, RBM27, RBMS3, RC3H1, REL, RERE, RHOBTB1, RIMKLB, RIMS2, RNF14, RNF145, RNF169, RUNX2, SAMD4B, SAR1B, SCPEP1, SEMA4C, SEPHS1, SESN1, SETBP1, SHH, SKP1, SLC1A3, SLC23A2, SLC35F2, SLMAP, SNTG1, SNX10, SNX29, SOCS4, SP3, SPTY2D1, SRRM1, SS18L1, ST6GALNAC5, STAG1, STAU1, STOX2, SYNE2, SYPL1, TAFA2, TAOK3, TCF3, TCF4, TFDP1, TGFBR2, THRB, THSD7A, TICAM2, TLL1, TMED4, TMED7, TNKS2, TOP2A, TOPORS, TRAF4, TRAK1, TRIM36, TRIT1, TRRAP, TUBGCP3, UBE2H, UBR2, UCHL5, UHRF1, VANGL1, VPS13D, WDFY3, WDHD1, WWTR1, YAF2, ZBTB24, ZBTB46, ZCCHC4, ZFP42, ZFTA, ZNF106, ZNF709, ZNF839
Column: Table10.XLSX-Sheet1-Unnamed_7
Caption: Click here for additional data file

Genes (71): ADAM10, AIG1, ANK3, ATG5, BDNF, C5orf24, CAMTA1, CCND2, CDH2, CLCN3, CUL3, CYP4V2, DNAJC6, EGLN1, EMC2, EPHA5, EYA4, FARP1, FCHSD2, FERMT1, FNBP1L, GPATCH2, GPR158, GSK3B, HECTD1, IKZF2, INO80D, LCP2, LRRTM3, MAEL, MAP3K1, MED13L, MON2, MSTN, MYBL1, NCKAP1, NEGR1, NRXN1, PAPOLA, PIK3CA, PLXNC1, PRLR, PSIP1, PTEN, PTPRK, RAB11FIP2, RAPGEF2, RASSF8, SCAMP1, SCHIP1, SIPA1L2, SMARCA2, SPPL2A, TAF2, TAF4B, TANC2, TAOK1, TEAD1, TENM3, THAP2, TMCC1, TRAM1, TSHZ1, UBE2W, VANGL1, VANGL2, WAC, WDFY3, XRN2, ZNF681, ZYG11B
Column: Table7.XLSX-Sheet1-Unnamed_1
Caption: Click here for additional data file

Genes (5): BMP8A, CBFA2T2, CMIP, CSMD3, NKIRAS2
Column: Table1.XLSX-Sheet1-Unnamed_1; Table1.XLSX-Sheet1-Unnamed_4
Caption: Click here for additional data file

Genes (55): AGAP1, AGPAT4, ALG9, ANKRD28, ANKS1A, ATP2C1, ATXN2L, BCR, BMP2K, BMP8A, CARD8, CUL3, DCLK1, DIS3L2, ELF2, ENTPD1, EXOC6B, FBXL17, FBXO16, FGFR1OP2, G6PC2, GNG12, HECTD1, INO80D, KCTD10, LHFPL3, LPP, MEIS1, MXI1, NECAP1, NSD1, PAPPA, PDE4B, PKP1, PLD1, PPP1R3E, PPP3CB, PSEN1, RAB37, RCOR1, REG3G, RIMBP2, SENP7, SESN1, SLC1A3, STAG1, STK39, TOR1AIP2, ULK1, ULK2, WIPF3, WNT5A, ZNF594, ZNRF1, ZZZ3
Column: Table1.XLSX-Sheet1-Unnamed_7
Caption: Click here for additional data file

Genes (44): ADAM7, ADCY9, ALCAM, ARFGEF1, ARHGEF7, ATG13, BLCAP, CASZ1, COL4A2, DGKI, FBRSL1, FOXO1, GIGYF2, GNG12, GPM6B, HPN, IKBKG, IMPACT, IQSEC1, LMNB1, MARK1, MAVS, MECOM, MED22, NAA35, NMB, NR2C2, OXR1, PARG, PIK3CB, RALGPS1, RAP1GAP2, RHOBTB2, RTN4R, SESTD1, SIAE, SSH1, TCF4, TYW5, UNC5C, VANGL1, VPS13D, ZBTB1, ZNF101
Column: Table13.XLSX-Sheet1-Unnamed_1
Caption: Click here for additional data file

Genes (64): ABR, ALPK3, ARID3A, ASIC1, ATXN7, BCL2L13, CARS2, CLMP, CNNM4, CRTC1, CYTH1, DCP1A, DDX54, DHX33, ESRRG, ETV6, FAM178B, FAM78A, GPC6, GPR153, GRB10, H6PD, HNRNPR, IER2, INTS7, IQSEC2, IRF4, KCNH4, KLF13, KLHL25, KPNA6, LBH, LYPD6, MAP3K13, MARK1, MYT1, NCLN, NDUFA2, NEU1, PCSK7, PKP1, PLCB1, PLCH2, PLXNA1, PMM2, PTPN18, REST, RHOBTB2, RSPRY1, SESTD1, SH2B3, SLC39A9, SRF, SS18, STOX2, TACC2, TBC1D16, TMEM177, UBR2, UCK2, UNC5C, VPS4B, ZNF395, ZNF518A
Column: Table13.XLSX-Sheet1-Unnamed_5
Caption: Click here for additional data file

Genes (28): BCAT2, BCL2L13, CDC42BPA, COQ2, CYB561D1, DDX54, DHRS7B, DHX57, FUT6, FYN, GIGYF2, HIPK2, HNRNPR, LBH, NPAS3, NPLOC4, RORB, SAR1B, SDK1, SKI, SLC1A3, SLC43A2, SLC9A7, ST8SIA2, SUMO3, TMEM201, ZNF257, ZNF333
Column: Table13.XLSX-Sheet1-Unnamed_8
Caption: Click here for additional data file

Genes (14): ABL2, AGGF1, CCDC50, CGGBP1, EMB, HECTD4, HYOU1, KANSL2, KLHL31, MBNL1, NAV3, NSD1, SIM1, SLC15A2
Column: Table6.XLSX-Sheet1-Unnamed_1
Caption: Click here for additional data file

Genes (28): ABCC12, ADCK1, ARL13B, ARL14EP, CBFA2T2, CBLN2, CMIP, DIABLO, DOCK3, DRC8, ETV1, GGT7, ILRUN, MATCAP1, MPRIP, NEURL1B, NUP50, PEAK1, PTPN4, SCN8A, SIPA1L1, SLC6A17, TMCC1, TPX2, TSEN2, URI1, USP13, USP42
Column: Table6.XLSX-Sheet1-Unnamed_4
Caption: Click here for additional data file

Genes (39): AGAP1, AKAP13, ATP6V0D2, BUB1, CCNY, CCNYL1, CFLAR, CMSS1, CPSF6, DCAF6, DDAH1, DLG1, DYRK1A, EIF5A2, EPB41L4A, ESRP1, FGD4, FNDC3A, GINS3, GRIP1, KCNJ2, KMT2E, MAP3K1, N4BP1, NCALD, NHSL3, PCSK5, PEX5L, RIMBP2, SCN1A, TAPT1, TCF12, TIMP2, TSHZ1, TVP23C, VAMP4, VANGL1, WAC, ZFHX3
Column: Table6.XLSX-Sheet1-Unnamed_7
Caption: Click here for additional data file

Genes (61): AASS, ABCA1, ADAM10, ANGPT2, ANK2, ASCC3, ASPH, BIRC6, BMPR1A, C5orf24, CCL28, CFLAR, COBLL1, CYP4V2, DCAF17, DCBLD2, DCP1A, EIF2S1, EPHA5, ETV1, FANCM, FHIP2A, GNB4, GNB5, GNG4, GPRIN3, HDAC9, IL1RAP, ING3, JMJD1C, KCNMB2, KMT2C, LCORL, LIFR, MAP3K13, MAP4, MAP9, MYPN, NCAM2, NDUFA5, PARP8, PBLD, PHIP, PICALM, PRKG1, PTPN4, RAI14, RBM12B, RICTOR, RNF32, SH3RF1, SLC25A26, SLC2A12, SLC6A6, SPAG9, SPTLC3, TBC1D12, TMEM260, TRAM1, TTC17, VAMP4
Column: Table5.XLSX-Sheet1-Unnamed_1
Caption: Click here for additional data file

Genes (79): AGAP1, AHCYL2, ALDH7A1, ANKRD33B, ASH1L, ATM, ATXN2L, BDNF, C1orf21, CAMTA2, CD82, CDH5, CFLAR, COBLL1, COG5, COL1A1, CTIF, DCLK1, EEF2K, EHMT2, EPB41L4A, FHL3, GNAI2, HECTD4, ICA1L, IFT140, ILRUN, KCTD2, KIRREL3, LSAMP, MAP4, MCC, MLLT1, MXRA8, MYH10, MYPN, OSM, PCDHGA1, PCDHGA10, PCDHGA11, PCDHGA12, PCDHGA2, PCDHGA3, PCDHGA4, PCDHGA5, PCDHGA6, PCDHGA7, PCDHGA8, PCDHGA9, PCDHGB1, PCDHGB2, PCDHGB3, PCDHGB4, PCDHGB5, PCDHGB6, PCDHGB7, PLCH1, PLXNA1, PPT2, PSD, RGS6, RIMS4, RPS23, SEC24C, SLC26A2, SLC37A2, SLC6A17, SLC6A6, SLC9A1, SV2C, TCF3, TCF7, TEAD1, TIMP2, TK2, TRIM26, TTC7A, ZBTB7B, ZNRF1
Column: Table5.XLSX-Sheet1-Unnamed_4
Caption: Click here for additional data file

Genes (124): AAK1, ABCA1, ACAP2, ADARB2, ADK, AGAP1, AHCYL2, ALPL, AMN1, ANKRD54, ANKS1A, ARHGEF12, ARID4A, ATP6V1D, BMP8A, BPHL, C5orf24, CBLN2, CEP126, CFLAR, CLN6, COG5, CTSS, CUX2, DAPK3, DCLRE1C, DDX55, DENND3, DIS3L2, DOCK3, EEF2K, EXOC2, EXOC3L2, FHL3, G6PC2, GFM1, GPANK1, GPATCH2L, GRID1, GSTCD, IGF2BP2, IL17RD, KCNH4, KCNK3, KCNQ1, KIF13B, KIF1B, KLHL27, LAYN, LPP, MCPH1, METTL21A, MICAL3, MITF, MLEC, MLLT1, MPRIP, MRPS25, MYO1E, NAPEPLD, NCALD, NEURL1B, NHSL3, NRG1, OXSR1, PAPPA, PARP6, PCDHGA1, PCDHGA10, PCDHGA11, PCDHGA12, PCDHGA2, PCDHGA3, PCDHGA4, PCDHGA5, PCDHGA6, PCDHGA7, PCDHGA8, PCDHGA9, PCDHGB1, PCDHGB2, PCDHGB3, PCDHGB4, PCDHGB5, PCDHGB6, PCDHGB7, PHC1, PML, PNPLA5, PPA2, PPP1R16B, PPP1R3E, PTGR3, PTPRB, RAB11FIP3, RAB37, RARG, RIMS4, SEC24C, SESN1, SHISA7, SKI, SLC17A5, SLC26A1, SLC30A4, SLC45A4, SLC6A17, SMC3, SMYD4, SNTB2, SPAG9, SRD5A3, STK10, TFDP2, TIA1, TNRC18, TOR1AIP2, TRABD2A, TRIM67, TSPAN9, ULK1, ULK2, UQCC1, ZNRF1
Column: Table5.XLSX-Sheet1-Unnamed_7
Caption: Click here for additional data file

Genes (24): ARHGAP42, ATXN7, C5orf24, CA8, CCDC149, EIF4E3, GFRA1, HLTF, IL6ST, KATNAL1, KDM2A, KLF11, KLHL12, LAMC1, LRRC4C, OPA3, PCM1, PDE4D, SART1, SNX29, ST7, STOX2, THRB, TNF
Column: Table12.XLSX-Sheet1-Unnamed_1
Caption: Click here for additional data file

Genes (34): ADGRL2, DDHD1, DIP2B, ELAVL2, ERGIC1, ESRRG, ETV6, G2E3, JAZF1, KCNA1, KCTD7, MDFIC, NDRG1, NETO1, OLFM4, PAK1, PDE4D, PHACTR1, PITPNC1, PSME3IP1, PXDN, RAB43, RASGRF2, REL, RPS6KA4, SAR1B, SP3, STAC, TAB2, TCF4, THRB, TMED7, UCHL5, XRCC6
Column: Table12.XLSX-Sheet1-Unnamed_4
Caption: Click here for additional data file

Genes (44): ACOXL, ADAMTSL1, ARID5B, ATP8A2, BRIX1, CCND1, CPEB3, DHX9, DTNB, ENPP3, G2E3, GAB1, GATC, GUCY1A2, HELLS, HINT3, KCNN3, KDM2A, LATS2, LSM11, MAP2K4, MDGA2, MSI2, MYT1L, NCAPG2, NETO1, NUFIP2, PCDHB4, PLA2R1, PRR14L, PTPN14, PUS1, RCCD1, RNF14, RNF169, SEPHS1, SKIC3, SNTG1, SYNCRIP, TMED7, UBXN10, VANGL1, XPR1, ZNF664
Column: Table12.XLSX-Sheet1-Unnamed_7
Caption: Click here for additional data file

Genes (33): ADGRL2, ANKRD29, BCAT2, CDK12, CNGB1, COBLL1, COL4A2, DCC, DHX9, FAM222B, FNDC3B, GPR85, H6PD, HTR4, LHPP, NTRK2, NUDT7, PPFIA2, PRR14L, RAB2A, RAB31, RAD23B, RALGPS1, RXRA, SETBP1, SIK2, SLCO2A1, SRRM1, ST6GALNAC5, STOX2, SUCO, SYNE2, TAB2
Column: Table12.XLSX-Sheet1-Unnamed_10
Caption: Click here for additional data file

Genes (20): AUNIP, CACNB4, CCDC121, CUX1, DNAJC7, GPM6B, IRF4, ITPKB, KDM2A, LATS2, MAVS, PRKCZ, PSME4, PTPRT, RUFY2, SENP6, SREBF1, TBX5, TMED4, ZDHHC3
Column: Table14.XLSX-Sheet1-Unnamed_1
Caption: Click here for additional data file

Genes (29): ARSK, CDYL, CNP, EGFR, EPB41L1, FEM1B, GAB1, GHSR, GNAS, HNRNPR, ITPKB, KDM2A, LATS2, LSAMP, LZTS3, MARK1, MINK1, PIAS2, PMEPA1, RABL3, REST, SEMA4G, SHANK2, SLC13A3, TPD52L2, TSHZ3, VANGL1, WNK4, ZNF395
Column: Table14.XLSX-Sheet1-Unnamed_4
Caption: Click here for additional data file

Genes (32): ATE1, BAIAP3, BATF3, C6orf136, CACNA1C, CCSAP, CDYL, CYP51A1, DLL3, ETV6, FAM110A, GHSR, HDAC5, HNRNPR, HOXB3, KCNN3, LSM8, LYN, MEIOB, MIPOL1, NAP1L4, NRXN3, PRKAB2, RBM33, SHANK2, SLC13A3, SS18, TMEM170B, TMEM50B, VAX1, VGLL4, ZDHHC3
Column: Table14.XLSX-Sheet1-Unnamed_7
Caption: Click here for additional data file

Genes (99): ABTB3, ACBD5, AHNAK, AKT3, ANKRD11, ANP32A, ARAP2, ARPP19, ATG3, ATXN7, BBOX1, BCAT1, C5orf15, C5orf24, CAMTA1, CCPG1, CDC42BPA, CDCA7L, CHFR, CLIP4, CPEB3, CPPED1, CUX1, CYTH1, DAPK1, DCAF8, DIP2B, EBF1, EIF4E3, ELAVL4, ESR1, ETV6, FAM222B, FAR1, FBXO9, FKBP11, FNDC3B, GAD2, GLIS3, GPC6, GPR85, GRM8, IL6ST, KATNAL1, KCNC2, KIAA0586, LRCH1, LRP8, MDFIC, MDGA2, MDN1, MECOM, MEF2C, MTO1, NETO1, NUFIP2, PCCB, PHC3, PIAS2, PIK3CB, PLCB1, PLXNA4, PPP1R3D, PRDM16, PRKAA1, PRR14L, PTEN, RAD23B, RASSF3, RBM27, RC3H1, RIMS2, RNF169, ROBO1, ROBO2, RPL32, RXRA, SACS, SAR1B, SEMA4C, SFRP2, SLC15A5, SLC44A2, SPTBN4, SPTY2D1, STOX2, SYPL1, TAFA2, TAOK3, TBC1D8, TCF4, TGFBR2, THSD7A, TOMM20, TRAPPC10, UBE2I, WDFY3, ZCCHC4, ZFHX4
Column: Table9.XLSX-Sheet1-Unnamed_1
Caption: Click here for additional data file

Genes (76): ANKDD1A, ANKRD11, ARAP2, ARID1A, ARL13B, ASAP1, ASH1L, ATG3, ATXN7, BCAT1, BTAF1, C5orf24, CCND1, CCSAP, CDC42BPA, CLDN10, CPEB3, CUL5, DCC, DDX46, DIP2B, DNAJC27, DNMT3A, DPPA3, FAM177A1, FBXW7, FNDC3B, FOXO3, GALNT9, GDF6, GFRA1, GPR75, LATS1, LATS2, LIN7A, LRCH1, LRRC4C, MCTP1, MYH11, MYT1L, NEK1, NETO1, NGF, NTM, PARP16, PIAS2, PIK3CB, PPFIA2, PRR14L, PURA, RASGRF2, RBM27, RBMS3, RHOB, RIMKLB, RIMS2, RNF14, ROBO2, RPP14, SAR1B, SETBP1, SOCS4, SOX15, SPEN, STOX2, SZRD1, TLL1, TNRC18, TOPORS, TTC39A, UGGT1, USP22, WWTR1, XRN2, YAF2, ZFHX4
Column: Table9.XLSX-Sheet1-Unnamed_4
Caption: Click here for additional data file

Genes (35): ADAM23, ADAM8, ARAP2, B4GALNT1, CACNG8, COX4I1, DCC, DIXDC1, DPYSL3, EGLN3, GFRA1, HCN1, HIPK2, HOMER2, IL6ST, LHFPL2, LIN7A, NRG1, PEG10, PURA, RAB31, RASGRF2, RBMS3, RHOBTB1, RNF216, ROBO1, RUNX2, SACS, SEMA6B, ST6GALNAC5, SZRD1, TPD52, TRAF4, XKR4, ZNF221
Column: Table9.XLSX-Sheet1-Unnamed_7
Caption: Click here for additional data file

Genes (226): ABHD2, ABI3BP, ACAP2, ACBD5, ACVR2A, ADAM17, ADARB2, AFTPH, ALG9, ANGPT2, ANKH, ANKRD10, ANKRD28, ANXA2, ARHGAP11A, ARID2, ARID4A, ARL13B, ASPH, ATM, ATP2C1, ATP6V1D, ATXN2L, BAZ2B, BCL2L2, BTG3, C1QTNF3, C1orf21, C3orf38, C5orf24, C9orf40, CAMTA1, CCDC50, CCNY, CCSER1, CDC14A, CDC27, CDIN1, CEP120, CERS6, CGGBP1, CHRNA7, CLASP2, COBLL1, COL11A1, CPNE4, CPSF6, CR1, CREB1, CRIPT, CSNK1G1, CTNNA3, CYP2U1, DAAM1, DCLK1, DCUN1D4, DENND1B, DIAPH3, DNM1L, DPH6, DSE, EGLN1, ENKUR, ERH, ETV1, EXOC6B, FAM117B, FAM135A, FAM91A1, FGD4, FGFR1OP2, FLRT3, FRYL, G2E3, GCLC, GFPT1, GLCCI1, GNG12, GPATCH2, GPC6, GRIP1, GSTCD, HDAC9, HDIP1, HIBADH, HMBOX1, HYCC1, IKZF2, INO80D, INPP5A, INSIG2, IQCJ, JAZF1, KANSL2, KCNJ2, KIF24, KLF10, KMT2C, LCORL, LEF1, LPP, LRRC7, LRRTM3, LSAMP, MAML1, MAP9, MCTP1, MED12L, METTL8, MSI2, MSTN, MTA1, MTF2, NAALADL2, NAV3, NCKAP1, NEGR1, NFAT5, NFIA, NR3C2, NRG1, NRG4, NRXN1, NUP50, OSBPL1A, OSBPL6, OSBPL8, PAN3, PAPOLA, PARD3, PDE4D, PEAK1, PHIP, POU2F1, PPARG, PPP1R2, PPP3CB, PPP3R1, PREX2, PRKCI, PRKG1, PRLR, PRP4K, PRPF39, PRPF40A, PTEN, PTPN1, PTPN4, PTPRR, RAB30, RAI14, RALGAPB, RALGPS1, RASSF8, RBM33, REEP5, REG3G, RFC3, RICTOR, RNF138, RNF146, RNF32, ROBO1, SAMD8, SBF2, SCAMP1, SCN1A, SCN8A, SEC23A, SEPSECS, SF3B1, SFMBT1, SH3RF1, SHISA2, SIRT1, SLC2A13, SLC2A2, SLC30A4, SLC30A7, SLC33A1, SLC6A15, SLCO5A1, SLMAP, SMAD5, SMC5, SNTB1, SPAG9, SPTBN1, SREK1, STK39, STXBP5, SUPT3H, SYF2, SYT14, TAF4, TBC1D4, TBCEL, TCF12, TET1, THEMIS, THSD7A, TLK1, TMEFF2, TMEM135, TMEM170B, TOR1AIP2, TPR, TRAM1, TRIM2, TRPM6, TSLP, TSNAX, UBR5, UEVLD, ULK2, UNC80, URI1, USP25, VANGL1, WWC2, XKR4, ZNF184, ZNF518B, ZNF608, ZNF681, ZRANB3
Column: Table3.XLSX-Sheet1-Unnamed_1
Caption: Click here for additional data file

Genes (37): ABCC2, ALG9, BMPR1A, CFLAR, CYP24A1, DCLRE1C, DENND1B, DNAJC6, DNM3, DYRK1A, EIF4G3, ELP4, FOXP1, GOLPH3, HYCC1, JMY, KDM4C, MRPL19, MYH10, NARS2, NDUFB6, NR3C2, PAAF1, PALLD, PEX5L, PXK, SCHIP1, SLC2A12, SLC33A1, SYT14, TAOK1, TAPT1, TMEM184C, TPP2, UFSP2, URI1, XRN2
Column: Table3.XLSX-Sheet1-Unnamed_4
Caption: Click here for additional data file

Genes (147): ADAM10, ADAMTSL1, AGGF1, AGPS, ANKRD13C, ANKRD28, ANKRD44, ARID1B, ASPH, BAHCC1, BAZ2B, BPHL, C5orf24, CALN1, CBFA2T3, CELF2, CNOT4, COG3, COL11A1, COL12A1, CREB3L2, CSMD3, CTTNBP2, CUL3, DAAM1, DCAF6, DCP1A, DENND1B, DOCK9, DPY19L4, EIF5B, EMB, ENTPD1, ERGIC2, ESRP1, EVI5, FAM117B, FAM135A, FARP1, FBXW7, FHIP2A, FHL3, FOXP1, FRS2, FRYL, GALNT7, GIGYF2, GOLGA4, GPBP1L1, GPC6, GPM6A, GPR158, GRIA1, HDAC2, HDAC9, HMBOX1, IKZF2, IL6ST, IPO5, JMY, KCNK3, KCTD2, KMT2E, LIN54, LPP, LSAMP, MAP2K4, MFF, MICU1, MTFMT, MYO1B, NAV3, NECAP1, NFIA, NFIX, NIPBL, NRG1, NRG4, NSMAF, OXSR1, PALLD, PAPOLA, PAX9, PBLD, PDE10A, PDS5A, PDZD2, PEAK1, PEX5L, PHF3, PIK3CA, PLD1, PLEKHA1, PPCS, PPP1R12A, PPP1R1C, PPP1R37, PRDM13, PTEN, PTK2, PTPRK, RBFOX2, RBM47, REST, RIMBP2, ROBO1, RPL22L1, RSRC1, SCN8A, SEC24C, SENP6, SGK1, SGK3, SKI, SLC25A16, SLC25A36, SLC30A7, SLC45A4, SLC6A17, SLC9A1, SRPK2, STK39, SV2C, TACC2, TBC1D12, TBX3, TEAD1, TESK1, TEX2, TFAP2E, TFDP2, TMCC1, TOR1AIP2, TTC17, UBE2W, ULK1, USP28, USP36, USP44, VPS4B, WDFY3, YTHDF3, ZFC3H1, ZFHX3, ZFHX4, ZNF385B, ZNF532
Column: Table8.XLSX-Sheet1-Unnamed_4
Caption: Click here for additional data file

Genes (36): ABCB5, ABR, AGAP1, ATP11B, AUTS2, BASP1, CDC14A, CDK11B, CDK14, CHST2, CLEC2B, DCLRE1C, DMXL2, FLT1, IGFL2, ILRUN, IRF4, KIF24, MCPH1, MRPS25, MYO1D, NFAT5, NIN, PAPPA, PLXNC1, RBM33, RCOR1, SDK2, SLC30A7, SLC37A2, SP4, STK39, STT3B, TBC1D4, THSD7A, USP13
Column: Table8.XLSX-Sheet1-Unnamed_7
Caption: Click here for additional data file

Genes (13): AKAP1, ARID4A, ARX, ATP6V1C2, BAIAP2, CCDC57, DNAJC3, DTYMK, IQSEC1, NFATC1, SBF1, TMEM61, YY1
Column: Table15.XLSX-Sheet1-Unnamed_1
Caption: Click here for additional data file

Genes (77): ADCY9, AHDC1, APC2, ARX, ASIC1, ATRN, BAIAP2, BMP8A, CAMK2G, CC2D1B, CDH20, CPLX2, CYFIP1, DCTN1, DNAJB6, DNAJC5, DNAJC8, ESR1, EVI5L, FAM50A, GNAI2, GOLT1A, GORASP2, HIVEP3, IQSEC2, ITPKB, KCNH3, KDM2A, KLF16, LHPP, LRRC41, LYNX1, MAPK4, MPP2, NCLN, NFATC2, NFIC, NGFR, PLCD3, PLEKHH3, PMEPA1, PNMA5, PPM1G, PRKAR1B, PTPN18, PTPRT, RAB18, RAB27B, RALGPS1, RARA, RXRA, SDK2, SFN, SKI, SLC12A7, SLC43A2, SLC45A4, SLC6A12, SLC6A8, SNX10, SPTBN4, STMN3, SUMO3, TBC1D16, TBC1D24, TMEM109, TMEM201, TRAPPC9, TRPM5, TTYH3, UGT2B28, UNC5C, USP4, VWA1, WDTC1, ZDHHC3, ZNF740
Column: Table15.XLSX-Sheet1-Unnamed_4
Caption: Click here for additional data file

Genes (109): ABI2, ADAMTS2, AHNAK, ARAP2, ARFGEF1, ARHGEF7, ATE1, ATRN, ATXN7, BBOX1, BRD3, CACNA1C, CAMK2G, CBFA2T3, CCND2, CDC42BPA, CDH20, CDK2AP2, CDYL, CNNM4, COL12A1, CSTF3, CUX1, CYTH1, DAPK1, EIF4E3, ESR1, ETV6, FAM222B, FAM78A, FBRSL1, FBXO8, FKBP11, GHSR, GIGYF2, GLCCI1, GLIS3, GOLPH3, GPC6, GPR158, GRB10, HLF, HNRNPR, IL6ST, KCNC2, KCNQ5, KDM2B, KIAA0586, KLF10, KPNA6, LRP8, MAP2K3, MARK1, MECOM, MEST, MINK1, MTO1, NADK, NANP, NR2C2, NSUN2, PBX3, PDCD6IP, PHTF2, PIAS2, PIK3CB, PITPNA, PLCB1, PPP1R3D, PRDM2, PRKAB2, PTEN, RAD23B, RAI2, RARG, RBM33, RBMXL1, RBPMS2, RICTOR, RIMOC1, RNF169, ROBO2, RXRA, SAR1B, SDC1, SETDB2, SKIL, SLC1A7, SOX6, SPTBN4, SREBF1, STOX2, SYPL1, TCF4, TENM4, TMEM170B, TOMM20, TRAPPC10, TRIM67, TSHZ3, UBE2I, UNC5C, USP4, UVSSA, XRCC2, ZFHX4, ZNF257, ZNF518A, ZNF518B
Column: Table15.XLSX-Sheet1-Unnamed_7
Caption: Click here for additional data file

Genes (67): ABI2, ACTC1, ACTN1, ANKDD1A, ARAP2, ARHGEF7, ASAP1, ATE1, ATXN7, CACNA1C, CCSAP, CDC42BPA, CDYL, CLDN10, CNN3, COL12A1, CSTF3, CYB561, CYP51A1, DNAJC3, DNMT3A, EIF4E, FOXF2, GPM6B, GPR75, HNRNPR, INPP4A, LATS1, LATS2, LSM8, MAFK, MCTP1, NAA35, NGF, NTM, PARP16, PDCD6IP, PHTF2, PIAS2, PIK3CB, PLS1, PSME4, RABL3, RNF138, ROBO2, RPRD2, SAR1B, SH2B3, SKIL, SOX15, SS18, STOX2, SYNE1, SYT14, TMEM170B, TNRC18, TSEN2, TSHZ3, UGGT1, UNC5C, USP3, XRN2, ZBTB1, ZFC3H1, ZFHX4, ZFYVE21, ZNF331
Column: Table15.XLSX-Sheet1-Unnamed_10
Caption: Click here for additional data file

Genes (96): ABTB3, ADAMTSL1, ADARB2, AHCTF1, AKT3, ANP32A, ARHGEF3, ARIH2, ASTN1, ATXN7, CA8, CACNA2D2, CCDC88C, CDC42BPA, CUL5, DCBLD2, DIP2B, DNAJC5, DOCK10, DPPA3, EBF3, ECT2L, ELAVL2, ELAVL4, ESR1, ETV6, EYA3, FNDC3B, FOXD3, FOXK1, G2E3, GAD2, GATC, GLIS3, GPSM1, GUCY1A2, HCN2, HDAC9, HEPHL1, HIPK2, HLTF, IPO7, JAZF1, KANK1, KCNA1, KCNC2, KCNN3, LATS1, LIN7A, LMO3, METAP2, MLXIP, MSI2, MTMR9, NBEA, NFATC2, NTRK2, OSBPL2, OSBPL8, PAX5, PHC3, PPP3CB, PSPC1, PTEN, RAD23B, RASSF8, RBM47, REL, RIMKLB, RLIG1, RNF145, RNF169, RORB, SACM1L, SEMA4C, SOCS4, SPTY2D1, SS18L1, ST6GALNAC5, STAU1, SYNCRIP, TAB2, TAFA2, TGFBR2, THRB, TLL1, TMED4, TNF, TRAK1, TSEN34, TTC39A, VANGL1, ZFHX4, ZNF140, ZNF664, ZNF709
Column: Table11.XLSX-Sheet1-Unnamed_1
Caption: Click here for additional data file

Genes (47): AHCTF1, ASH1L, ATG13, ATP8A2, BLCAP, C5orf24, CA8, CCND1, CFLAR, COL4A2, DIXDC1, DPP6, FANCC, FOXO1, GFRA1, GUCY1A2, HPN, KATNAL1, LMO3, MAP2K4, MAVS, MECOM, NEK1, NOC3L, NRG1, PARG, PDE4DIP, PHC3, PIK3CB, RABGAP1L, RALGPS1, RAPSN, RIMS2, RTN4R, RUNX2, SLMAP, SOD2, ST6GALNAC5, SYNE2, TAFA2, TCF4, TLL1, TYW5, VANGL1, VKORC1, VPS13D, XPR1
Column: Table11.XLSX-Sheet1-Unnamed_7
Caption: Click here for additional data file

Genes (21): ALPK3, B4GALNT1, CAMTA1, CLDN10, CPPED1, ELAVL2, ERICH1, GBX2, GDF6, GRK5, LPIN1, MSI2, NUFIP2, OSBPL2, PIP4K2A, PITPNC1, PLBD2, PRDM10, PRR14L, SYNCRIP, WSCD1
Column: Table11.XLSX-Sheet1-Unnamed_10
Caption: Click here for additional data file

Genes (25): AGAP1, ARPP19, CNP, CYP39A1, DCBLD2, EIF4E3, ELAVL4, FAM177A1, FLCN, HDAC9, KCTD1, MAP2K4, MDGA2, MEIS2, OPRM1, PAK1, PDE4D, PIAS2, RBM27, SEPSECS, SLC34A2, TBX5, TFDP1, THRB, TPD52
Column: Table11.XLSX-Sheet1-Unnamed_13
Caption: Click here for additional data file

Paper: PMC10332887
